Paper: PMC5517040 (part 11 of 40)
Gene lists read by software from the paper's tables and supplementary files (Rummagene). Names were converted to human gene symbols, whatever the organism studied; row order is not kept.

Column: pcbi.1005633.s010.xlsx-Table_S8-Unnamed_202
Caption: stage IIIB LUAD in TCGA (Table 1), with 10 sDNBs identified by our method (**S8 Table**)  The genes of sDNB of every sample in stage IIIB for LUAD.(XLSX)  Click here for additional data file
Genes (8): ALB, NFKB2, YY1, ANKRD34B, STK39, ZNF280B, TINAG, CHAT

Column: pcbi.1005633.s010.xlsx-Table_S8-Unnamed_203
Caption: stage IIIB LUAD in TCGA (Table 1), with 10 sDNBs identified by our method (**S8 Table**)  The genes of sDNB of every sample in stage IIIB for LUAD.(XLSX)  Click here for additional data file
Genes (9): CHRNA9, PADI1, SLC25A15, WDR3, GMPS, METTL15, CST4, LINGO4, ITPKA

Column: pcbi.1005633.s010.xlsx-Table_S8-Unnamed_204
Caption: stage IIIB LUAD in TCGA (Table 1), with 10 sDNBs identified by our method (**S8 Table**)  The genes of sDNB of every sample in stage IIIB for LUAD.(XLSX)  Click here for additional data file
Genes (9): BLZF1, HOXC11, CHRNA5, GRAMD1A, KIAA1549L, S100A16, CALU, TMPRSS4, PPEF1

Column: pcbi.1005633.s010.xlsx-Table_S8-Unnamed_205
Caption: stage IIIB LUAD in TCGA (Table 1), with 10 sDNBs identified by our method (**S8 Table**)  The genes of sDNB of every sample in stage IIIB for LUAD.(XLSX)  Click here for additional data file
Genes (10): TTC9, GALNT14, EIF3B, SPAG4, CHST11, MYEOV, BAIAP2L2, KAT8, XPOT, YKT6

Column: pcbi.1005633.s010.xlsx-Table_S8-Unnamed_206
Caption: stage IIIB LUAD in TCGA (Table 1), with 10 sDNBs identified by our method (**S8 Table**)  The genes of sDNB of every sample in stage IIIB for LUAD.(XLSX)  Click here for additional data file
Genes (10): MAPK14, SPINK5, MTRFR, KIAA1549L, BEND6, NREP, ZNF585B, GYS2, WIPI2, CARD14

Column: pcbi.1005633.s010.xlsx-Table_S8-Unnamed_207
Caption: stage IIIB LUAD in TCGA (Table 1), with 10 sDNBs identified by our method (**S8 Table**)  The genes of sDNB of every sample in stage IIIB for LUAD.(XLSX)  Click here for additional data file
Genes (9): SPAG4, LARGE2, SPC24, PGM3, KRT7, AGFG1, LBR, TMEM65, PLEKHG4

Column: pcbi.1005633.s010.xlsx-Table_S8-Unnamed_208
Caption: stage IIIB LUAD in TCGA (Table 1), with 10 sDNBs identified by our method (**S8 Table**)  The genes of sDNB of every sample in stage IIIB for LUAD.(XLSX)  Click here for additional data file
Genes (10): HPN, TNFRSF18, HAS2, MAPK9, APBA2, F12, TM4SF5, GSC, CILP, PABPC1

Column: pcbi.1005633.s010.xlsx-Table_S8-Unnamed_209
Caption: stage IIIB LUAD in TCGA (Table 1), with 10 sDNBs identified by our method (**S8 Table**)  The genes of sDNB of every sample in stage IIIB for LUAD.(XLSX)  Click here for additional data file
Genes (10): FZD3, SASS6, ADCK5, SYT14, TPD52, SUGT1, ENTPD2, ANLN, GINS3, SERINC2

Column: pcbi.1005633.s010.xlsx-Table_S8-Unnamed_210
Caption: stage IIIB LUAD in TCGA (Table 1), with 10 sDNBs identified by our method (**S8 Table**)  The genes of sDNB of every sample in stage IIIB for LUAD.(XLSX)  Click here for additional data file
Genes (8): C19orf12, SACK1A, SYT2, ZNF550, NTS, PLEKHG6, PITX2, MTNR1A

Column: pcbi.1005633.s010.xlsx-Table_S8-Unnamed_211
Caption: stage IIIB LUAD in TCGA (Table 1), with 10 sDNBs identified by our method (**S8 Table**)  The genes of sDNB of every sample in stage IIIB for LUAD.(XLSX)  Click here for additional data file
Genes (9): ZFP42, PDHA1, DLL3, DARS2, TFG, EIF2AK1, COL24A1, GCGR, ISL2

Column: pcbi.1005633.s010.xlsx-Table_S8-Unnamed_212
Caption: stage IIIB LUAD in TCGA (Table 1), with 10 sDNBs identified by our method (**S8 Table**)  The genes of sDNB of every sample in stage IIIB for LUAD.(XLSX)  Click here for additional data file
Genes (9): KCTD6, XPR1, GPC2, KLC3, CDC27, PRKN, KIFBP, LGR4, NUDT3

Column: pcbi.1005633.s010.xlsx-Table_S8-Unnamed_213
Caption: stage IIIB LUAD in TCGA (Table 1), with 10 sDNBs identified by our method (**S8 Table**)  The genes of sDNB of every sample in stage IIIB for LUAD.(XLSX)  Click here for additional data file
Genes (8): ABCC3, GOT1, UBE2E3, RDM1, TCN1, ARHGEF39, ENO3, CYP2E1

Column: pcbi.1005633.s010.xlsx-Table_S8-Unnamed_214
Caption: stage IIIB LUAD in TCGA (Table 1), with 10 sDNBs identified by our method (**S8 Table**)  The genes of sDNB of every sample in stage IIIB for LUAD.(XLSX)  Click here for additional data file
Genes (9): RTF1, KRT6C, FBXO32, PDP1, KIF14, HGSNAT, B4GALNT1, NUF2, AKR7A3

Column: pcbi.1005633.s010.xlsx-Table_S8-Unnamed_215
Caption: stage IIIB LUAD in TCGA (Table 1), with 10 sDNBs identified by our method (**S8 Table**)  The genes of sDNB of every sample in stage IIIB for LUAD.(XLSX)  Click here for additional data file
Genes (8): SRPK1, TNNT1, ODC1, ANKS4B, MATCAP2, ENO2, ARL9, KDELR3

Column: pcbi.1005633.s010.xlsx-Table_S8-Unnamed_216
Caption: stage IIIB LUAD in TCGA (Table 1), with 10 sDNBs identified by our method (**S8 Table**)  The genes of sDNB of every sample in stage IIIB for LUAD.(XLSX)  Click here for additional data file
Genes (10): ZNF883, HPS3, KRTCAP2, GALNT4, SYT13, SLC6A11, ZYG11A, SLC16A14, PLEK2, GCNT3

Column: pcbi.1005633.s010.xlsx-Table_S8-Unnamed_217
Caption: stage IIIB LUAD in TCGA (Table 1), with 10 sDNBs identified by our method (**S8 Table**)  The genes of sDNB of every sample in stage IIIB for LUAD.(XLSX)  Click here for additional data file
Genes (9): KHDRBS3, ABCC3, CPS1, MELK, C1GALT1, ODR4, KIFC2, RAB26, NACC1

Column: pcbi.1005633.s010.xlsx-Table_S8-Unnamed_218
Caption: stage IIIB LUAD in TCGA (Table 1), with 10 sDNBs identified by our method (**S8 Table**)  The genes of sDNB of every sample in stage IIIB for LUAD.(XLSX)  Click here for additional data file
Genes (9): RASAL1, PDZK1IP1, KIFC2, REG4, KCNJ6, SORCS3, CCNE2, GRAMD1A, B3GAT1

Column: pcbi.1005633.s010.xlsx-Table_S8-Unnamed_219
Caption: stage IIIB LUAD in TCGA (Table 1), with 10 sDNBs identified by our method (**S8 Table**)  The genes of sDNB of every sample in stage IIIB for LUAD.(XLSX)  Click here for additional data file
Genes (10): LCN8, STK39, NOX5, ADORA1, ANKMY2, MYH6, MLEC, NMB, COL11A1, UBE3C

Column: pcbi.1005633.s010.xlsx-Table_S8-Unnamed_220
Caption: stage IIIB LUAD in TCGA (Table 1), with 10 sDNBs identified by our method (**S8 Table**)  The genes of sDNB of every sample in stage IIIB for LUAD.(XLSX)  Click here for additional data file
Genes (10): ALOXE3, SLC2A1, JSRP1, GAD1, TMED4, CTAG1B, EPHA3, SACK1A, DOK5, IGF2BP3

Column: pcbi.1005633.s010.xlsx-Table_S8-Unnamed_221
Caption: stage IIIB LUAD in TCGA (Table 1), with 10 sDNBs identified by our method (**S8 Table**)  The genes of sDNB of every sample in stage IIIB for LUAD.(XLSX)  Click here for additional data file
Genes (9): IL31RA, FZD9, FUBP1, SERINC2, ZNF716, KRTAP5-2, WDR62, CARD14, ANKRD7

Column: pcbi.1005633.s010.xlsx-Table_S8-Unnamed_222
Caption: stage IIIB LUAD in TCGA (Table 1), with 10 sDNBs identified by our method (**S8 Table**)  The genes of sDNB of every sample in stage IIIB for LUAD.(XLSX)  Click here for additional data file
Genes (9): SMN2, RAMP1, KBTBD12, SEZ6L, ACAD10, SRARP, NT5E, NCAPG2, NR1I2

Column: pcbi.1005633.s010.xlsx-Table_S8-Unnamed_223
Caption: stage IIIB LUAD in TCGA (Table 1), with 10 sDNBs identified by our method (**S8 Table**)  The genes of sDNB of every sample in stage IIIB for LUAD.(XLSX)  Click here for additional data file
Genes (9): ABHD14A, HTR1D, TAC1, TARS1, GNB1, CPSF2, VIL1, MROH6, P3H4

Column: pcbi.1005633.s010.xlsx-Table_S8-Unnamed_224
Caption: stage IIIB LUAD in TCGA (Table 1), with 10 sDNBs identified by our method (**S8 Table**)  The genes of sDNB of every sample in stage IIIB for LUAD.(XLSX)  Click here for additional data file
Genes (8): DBNDD1, PITX1, HSPD1, NLRP9, SORD, CNGB3, ESRP1, HGD

Column: pcbi.1005633.s010.xlsx-Table_S8-Unnamed_225
Caption: stage IIIB LUAD in TCGA (Table 1), with 10 sDNBs identified by our method (**S8 Table**)  The genes of sDNB of every sample in stage IIIB for LUAD.(XLSX)  Click here for additional data file
Genes (10): DNMT3B, EGF, LONP2, IL23A, RRM2, ACRV1, SLC35E4, F12, CCAR1, SLC5A3

Column: pcbi.1005633.s010.xlsx-Table_S8-Unnamed_226
Caption: stage IIIB LUAD in TCGA (Table 1), with 10 sDNBs identified by our method (**S8 Table**)  The genes of sDNB of every sample in stage IIIB for LUAD.(XLSX)  Click here for additional data file
Genes (9): SLC6A17, OVOL1, PTPRN, TEAD2, COL25A1, RASGEF1C, TDRD9, EIF4A3, THBS4

Column: pcbi.1005633.s010.xlsx-Table_S8-Unnamed_227
Caption: stage IIIB LUAD in TCGA (Table 1), with 10 sDNBs identified by our method (**S8 Table**)  The genes of sDNB of every sample in stage IIIB for LUAD.(XLSX)  Click here for additional data file
Genes (9): PRKCG, FAM149B1, AFG2A, ATP6V1C2, RIPPLY3, SKA3, SLC44A5, SLCO1B3, NAGS

Column: pcbi.1005633.s010.xlsx-Table_S8-Unnamed_228
Caption: stage IIIB LUAD in TCGA (Table 1), with 10 sDNBs identified by our method (**S8 Table**)  The genes of sDNB of every sample in stage IIIB for LUAD.(XLSX)  Click here for additional data file
Genes (10): FOXB1, RNF113B, DCAF12, DPP10, PPDPFL, RACGAP1, PLK4, MTUS1, TRIM15, AURKAIP1

Column: pcbi.1005633.s010.xlsx-Table_S8-Unnamed_229
Caption: stage IIIB LUAD in TCGA (Table 1), with 10 sDNBs identified by our method (**S8 Table**)  The genes of sDNB of every sample in stage IIIB for LUAD.(XLSX)  Click here for additional data file
Genes (10): B4GALNT4, MTHFD1, RTN4RL2, VPS35, TFAP2B, SLC38A3, ELAVL2, DGKI, VPS72, YBX2

Column: pcbi.1005633.s010.xlsx-Table_S8-Unnamed_230
Caption: stage IIIB LUAD in TCGA (Table 1), with 10 sDNBs identified by our method (**S8 Table**)  The genes of sDNB of every sample in stage IIIB for LUAD.(XLSX)  Click here for additional data file
Genes (10): HAUS6, PSMD5, CENPI, PYCR1, RGSL1, FRMD6, ARHGAP26, ZNF484, GNGT1, PRL

Column: pcbi.1005633.s010.xlsx-Table_S8-Unnamed_231
Caption: stage IIIB LUAD in TCGA (Table 1), with 10 sDNBs identified by our method (**S8 Table**)  The genes of sDNB of every sample in stage IIIB for LUAD.(XLSX)  Click here for additional data file
Genes (10): SLC6A18, BEND6, PRB3, PDHA1, GFRA3, HILPDA, KRT83, GNA12, NRSN1, OPLAH

Column: pcbi.1005633.s010.xlsx-Table_S8-Unnamed_232
Caption: stage IIIB LUAD in TCGA (Table 1), with 10 sDNBs identified by our method (**S8 Table**)  The genes of sDNB of every sample in stage IIIB for LUAD.(XLSX)  Click here for additional data file
Genes (9): SARS2, ARMC12, GJB2, SPIDR, PPARGC1A, EFNA3, TSPO2, TUBB3, ORC6

Column: pcbi.1005633.s010.xlsx-Table_S8-Unnamed_233
Caption: stage IIIB LUAD in TCGA (Table 1), with 10 sDNBs identified by our method (**S8 Table**)  The genes of sDNB of every sample in stage IIIB for LUAD.(XLSX)  Click here for additional data file
Genes (9): SOX14, TFG, ACTR3B, MNX1, LANCL1, YKT6, MKRN1, ENTPD3, PPP1R14B

Column: pcbi.1005633.s010.xlsx-Table_S8-Unnamed_234
Caption: stage IIIB LUAD in TCGA (Table 1), with 10 sDNBs identified by our method (**S8 Table**)  The genes of sDNB of every sample in stage IIIB for LUAD.(XLSX)  Click here for additional data file
Genes (8): TMEM39A, TFAP2C, S100A5, AKR1E2, LETM2, NXPH1, HCN3, SPDL1

Column: pcbi.1005633.s010.xlsx-Table_S8-Unnamed_235
Caption: stage IIIB LUAD in TCGA (Table 1), with 10 sDNBs identified by our method (**S8 Table**)  The genes of sDNB of every sample in stage IIIB for LUAD.(XLSX)  Click here for additional data file
Genes (10): SPDL1, SLC25A13, KDELR1, PPIB, GYS2, UCHL5, PRSS53, OGFOD1, C1QTNF12, PGM3

Column: pcbi.1005633.s010.xlsx-Table_S8-Unnamed_236
Caption: stage IIIB LUAD in TCGA (Table 1), with 10 sDNBs identified by our method (**S8 Table**)  The genes of sDNB of every sample in stage IIIB for LUAD.(XLSX)  Click here for additional data file
Genes (9): KCNQ3, IRAK2, GJB2, SLC5A6, CHRNA5, PTK7, NKAIN1, FRMD5, TAF2

Column: pcbi.1005633.s010.xlsx-Table_S8-Unnamed_237
Caption: stage IIIB LUAD in TCGA (Table 1), with 10 sDNBs identified by our method (**S8 Table**)  The genes of sDNB of every sample in stage IIIB for LUAD.(XLSX)  Click here for additional data file
Genes (7): C5, ELMO3, PRDM12, SNCB, TRPM5, CHEK1, PLEKHA8

Column: pcbi.1005633.s010.xlsx-Table_S8-Unnamed_238
Caption: stage IIIB LUAD in TCGA (Table 1), with 10 sDNBs identified by our method (**S8 Table**)  The genes of sDNB of every sample in stage IIIB for LUAD.(XLSX)  Click here for additional data file
Genes (8): LPGAT1, CHRNA5, SMURF1, SPC24, TRIM4, SUPV3L1, ADAMTS12, TLCD1

Column: pcbi.1005633.s010.xlsx-Table_S8-Unnamed_239
Caption: stage IIIB LUAD in TCGA (Table 1), with 10 sDNBs identified by our method (**S8 Table**)  The genes of sDNB of every sample in stage IIIB for LUAD.(XLSX)  Click here for additional data file
Genes (8): CHTOP, ECT2, SOHLH2, PDCD2L, PANX1, TRIM69, MTSS1, INA

Column: pcbi.1005633.s010.xlsx-Table_S8-Unnamed_240
Caption: stage IIIB LUAD in TCGA (Table 1), with 10 sDNBs identified by our method (**S8 Table**)  The genes of sDNB of every sample in stage IIIB for LUAD.(XLSX)  Click here for additional data file
Genes (9): SEMA3A, CYREN, UMODL1, TLCD1, QPRT, HNF1A, LCN1, RCOR2, PCSK2

Column: pcbi.1005633.s010.xlsx-Table_S8-Unnamed_241
Caption: stage IIIB LUAD in TCGA (Table 1), with 10 sDNBs identified by our method (**S8 Table**)  The genes of sDNB of every sample in stage IIIB for LUAD.(XLSX)  Click here for additional data file
Genes (9): ZIC1, ALDH8A1, KRT81, PPP1R14D, CCDC169, NOL10, GPATCH4, PAEP, MAP4K4

Column: pcbi.1005633.s010.xlsx-Table_S8-Unnamed_242
Caption: stage IIIB LUAD in TCGA (Table 1), with 10 sDNBs identified by our method (**S8 Table**)  The genes of sDNB of every sample in stage IIIB for LUAD.(XLSX)  Click here for additional data file
Genes (10): SCN8A, PFDN2, NME1, SDK1, HIBADH, ABHD18, CEP72, MTBP, UCK2, RASGEF1A

Column: pcbi.1005633.s010.xlsx-Table_S8-Unnamed_243
Caption: stage IIIB LUAD in TCGA (Table 1), with 10 sDNBs identified by our method (**S8 Table**)  The genes of sDNB of every sample in stage IIIB for LUAD.(XLSX)  Click here for additional data file
Genes (10): OBP2B, KPNB1, GSC, GGCX, ARPC1B, COL12A1, MYBPHL, GOLGA7B, CBR1, ZNF716

Column: pcbi.1005633.s010.xlsx-Table_S8-Unnamed_244
Caption: stage IIIB LUAD in TCGA (Table 1), with 10 sDNBs identified by our method (**S8 Table**)  The genes of sDNB of every sample in stage IIIB for LUAD.(XLSX)  Click here for additional data file
Genes (10): PAWR, CDHR5, MYLK2, ATP10B, C19orf18, SLC2A1, NKAIN1, ECT2, NPC1L1, HSF2BP

Column: pcbi.1005633.s010.xlsx-Table_S8-Unnamed_245
Caption: stage IIIB LUAD in TCGA (Table 1), with 10 sDNBs identified by our method (**S8 Table**)  The genes of sDNB of every sample in stage IIIB for LUAD.(XLSX)  Click here for additional data file
Genes (10): KHDC1L, PLEKHA8, TROAP, RAC3, WDR75, EME1, IGFBPL1, FAM184B, CASR, C5orf46

Column: pcbi.1005633.s010.xlsx-Table_S8-Unnamed_246
Caption: stage IIIB LUAD in TCGA (Table 1), with 10 sDNBs identified by our method (**S8 Table**)  The genes of sDNB of every sample in stage IIIB for LUAD.(XLSX)  Click here for additional data file
Genes (9): ASNS, SPTB, KLHDC8A, ACMSD, NARS1, HOXC11, GMPS, KRT6C, C19orf18

Column: pcbi.1005633.s010.xlsx-Table_S8-Unnamed_247
Caption: stage IIIB LUAD in TCGA (Table 1), with 10 sDNBs identified by our method (**S8 Table**)  The genes of sDNB of every sample in stage IIIB for LUAD.(XLSX)  Click here for additional data file
Genes (10): CBX3, TARS1, SPHK1, KLK6, C10orf90, ELP3, BRIX1, HOXC9, COPB2, IL1RAPL2

Column: pcbi.1005633.s010.xlsx-Table_S8-Unnamed_248
Caption: stage IIIB LUAD in TCGA (Table 1), with 10 sDNBs identified by our method (**S8 Table**)  The genes of sDNB of every sample in stage IIIB for LUAD.(XLSX)  Click here for additional data file
Genes (8): UCK2, KPRP, CMIP, PLEKHN1, NFE2L3, TMEM248, RTBDN, SLC16A14

Column: pcbi.1005633.s010.xlsx-Table_S8-Unnamed_249
Caption: stage IIIB LUAD in TCGA (Table 1), with 10 sDNBs identified by our method (**S8 Table**)  The genes of sDNB of every sample in stage IIIB for LUAD.(XLSX)  Click here for additional data file
Genes (9): TMEM82, TMEM92, RAC3, GPR68, MAGEA1, SMCO2, SLCO1B1, LIPF, GALNT12

Column: pcbi.1005633.s010.xlsx-Table_S8-Unnamed_250
Caption: stage IIIB LUAD in TCGA (Table 1), with 10 sDNBs identified by our method (**S8 Table**)  The genes of sDNB of every sample in stage IIIB for LUAD.(XLSX)  Click here for additional data file
Genes (10): PUS7, NEFL, ELFN2, AVL9, FLVCR1, DHX15, CLDN10, SRPK1, DNAH14, AFG3L2

Column: pcbi.1005633.s010.xlsx-Table_S8-Unnamed_251
Caption: stage IIIB LUAD in TCGA (Table 1), with 10 sDNBs identified by our method (**S8 Table**)  The genes of sDNB of every sample in stage IIIB for LUAD.(XLSX)  Click here for additional data file
Genes (9): EMX1, EVA1B, OR52I2, ELAVL2, PGC, CAMK2N2, OLAH, DNASE1, EFNA3

Column: pcbi.1005633.s010.xlsx-Table_S8-Unnamed_252
Caption: stage IIIB LUAD in TCGA (Table 1), with 10 sDNBs identified by our method (**S8 Table**)  The genes of sDNB of every sample in stage IIIB for LUAD.(XLSX)  Click here for additional data file
Genes (10): RAP1GAP, SPOCD1, CIAO1, RASGEF1A, SCN1B, LYPD3, SRP68, DNAJC10, DMBX1, SERPINI1

Column: pcbi.1005633.s010.xlsx-Table_S8-Unnamed_253
Caption: stage IIIB LUAD in TCGA (Table 1), with 10 sDNBs identified by our method (**S8 Table**)  The genes of sDNB of every sample in stage IIIB for LUAD.(XLSX)  Click here for additional data file
Genes (7): H2BC18, IFITM5, HMMR, BRSK2, FGA, ERO1A, SCML2

Column: pcbi.1005633.s010.xlsx-Table_S8-Unnamed_254
Caption: stage IIIB LUAD in TCGA (Table 1), with 10 sDNBs identified by our method (**S8 Table**)  The genes of sDNB of every sample in stage IIIB for LUAD.(XLSX)  Click here for additional data file
Genes (9): MBTPS2, ANLN, TP53, TMPRSS11D, TRNP1, HDX, MSLN, GREB1L, TMEM82

Column: pcbi.1005633.s010.xlsx-Table_S8-Unnamed_255
Caption: stage IIIB LUAD in TCGA (Table 1), with 10 sDNBs identified by our method (**S8 Table**)  The genes of sDNB of every sample in stage IIIB for LUAD.(XLSX)  Click here for additional data file
Genes (10): INTS13, ZNF280C, MTPAP, RHOU, GSS, DDX56, COL22A1, TROAP, BARX1, STRIP2

Column: pcbi.1005633.s010.xlsx-Table_S8-Unnamed_256
Caption: stage IIIB LUAD in TCGA (Table 1), with 10 sDNBs identified by our method (**S8 Table**)  The genes of sDNB of every sample in stage IIIB for LUAD.(XLSX)  Click here for additional data file
Genes (10): CALY, KNTC1, MAPK12, NMU, EEF1A2, CDYL, VEGFC, KCNK16, STRIP2, MMP11

Column: pcbi.1005633.s010.xlsx-Table_S8-Unnamed_257
Caption: stage IIIB LUAD in TCGA (Table 1), with 10 sDNBs identified by our method (**S8 Table**)  The genes of sDNB of every sample in stage IIIB for LUAD.(XLSX)  Click here for additional data file
Genes (10): PSMD2, CNGA1, OAT, KLRC1, UBA6, DHX35, EI24, GART, ARSL, RCC1

Column: pcbi.1005633.s010.xlsx-Table_S8-Unnamed_258
Caption: stage IIIB LUAD in TCGA (Table 1), with 10 sDNBs identified by our method (**S8 Table**)  The genes of sDNB of every sample in stage IIIB for LUAD.(XLSX)  Click here for additional data file
Genes (9): TTC13, RPL3L, SMAD2, RASEF, KIF1A, SDCBP2, MMP1, ACTN1, DCST2

Column: pcbi.1005633.s010.xlsx-Table_S8-Unnamed_259
Caption: stage IIIB LUAD in TCGA (Table 1), with 10 sDNBs identified by our method (**S8 Table**)  The genes of sDNB of every sample in stage IIIB for LUAD.(XLSX)  Click here for additional data file
Genes (10): SEMA4G, CA9, OR2B6, HOXD8, TMEM65, NSUN2, POLR3D, SLC35F3, CERS2, C5orf34

Column: pcbi.1005633.s010.xlsx-Table_S8-Unnamed_260
Caption: stage IIIB LUAD in TCGA (Table 1), with 10 sDNBs identified by our method (**S8 Table**)  The genes of sDNB of every sample in stage IIIB for LUAD.(XLSX)  Click here for additional data file
Genes (10): SNCG, LAPTM4B, SLC6A15, BNIP3, CDH15, CLSPN, CBLC, ELMO3, SLC7A10, PGLYRP4

Column: pcbi.1005633.s010.xlsx-Table_S8-Unnamed_261
Caption: stage IIIB LUAD in TCGA (Table 1), with 10 sDNBs identified by our method (**S8 Table**)  The genes of sDNB of every sample in stage IIIB for LUAD.(XLSX)  Click here for additional data file
Genes (9): NOL10, PLA2G10, ALG1L2, SACK1A, SAPCD2, KLHDC8A, PI3, CRABP2, CYP27B1

Column: pcbi.1005633.s010.xlsx-Table_S8-Unnamed_262
Caption: stage IIIB LUAD in TCGA (Table 1), with 10 sDNBs identified by our method (**S8 Table**)  The genes of sDNB of every sample in stage IIIB for LUAD.(XLSX)  Click here for additional data file
Genes (10): MZT2A, CCDC198, PPP1R1B, F12, B4GALNT2, ERO1A, NFE2L3, MMP3, CHD1L, C10orf90

Column: pcbi.1005633.s010.xlsx-Table_S8-Unnamed_263
Caption: stage IIIB LUAD in TCGA (Table 1), with 10 sDNBs identified by our method (**S8 Table**)  The genes of sDNB of every sample in stage IIIB for LUAD.(XLSX)  Click here for additional data file
Genes (9): SP5, TMEM171, TMEM145, B4GALT3, CAPZB, SIM1, XDH, FKBP11, ETNPPL

Column: pcbi.1005633.s010.xlsx-Table_S8-Unnamed_264
Caption: stage IIIB LUAD in TCGA (Table 1), with 10 sDNBs identified by our method (**S8 Table**)  The genes of sDNB of every sample in stage IIIB for LUAD.(XLSX)  Click here for additional data file
Genes (10): MYOM3, PRLR, PATE2, CUL4A, HAL, TRIM69, ZNF664, GGN, BCL2L10, MRGPRX3

Column: pcbi.1005633.s010.xlsx-Table_S8-Unnamed_265
Caption: stage IIIB LUAD in TCGA (Table 1), with 10 sDNBs identified by our method (**S8 Table**)  The genes of sDNB of every sample in stage IIIB for LUAD.(XLSX)  Click here for additional data file
Genes (8): MYOM3, TAF2, HNF4A, PFKM, PRSS27, PNCK, FGB, THEM4

Column: pcbi.1005633.s010.xlsx-Table_S8-Unnamed_266
Caption: stage IIIB LUAD in TCGA (Table 1), with 10 sDNBs identified by our method (**S8 Table**)  The genes of sDNB of every sample in stage IIIB for LUAD.(XLSX)  Click here for additional data file
Genes (10): FASTKD4, SCX, SLC1A6, DPAGT1, ANKRD7, NECAP1, CTPS1, SYT14, PRC1, PANX2

Column: pcbi.1005633.s010.xlsx-Table_S8-Unnamed_267
Caption: stage IIIB LUAD in TCGA (Table 1), with 10 sDNBs identified by our method (**S8 Table**)  The genes of sDNB of every sample in stage IIIB for LUAD.(XLSX)  Click here for additional data file
Genes (10): IGFBP1, DPP10, RIOX2, DDIT4L, VXN, RBM34, ISM2, STAU2, SLC25A37, POPDC3

Column: pcbi.1005633.s010.xlsx-Table_S8-Unnamed_268
Caption: stage IIIB LUAD in TCGA (Table 1), with 10 sDNBs identified by our method (**S8 Table**)  The genes of sDNB of every sample in stage IIIB for LUAD.(XLSX)  Click here for additional data file
Genes (9): HOXB7, ABCF2, IQCF1, TWIST1, MRPL15, POLE2, SH2D5, POU2F3, KLC3

Column: pcbi.1005633.s010.xlsx-Table_S8-Unnamed_269
Caption: stage IIIB LUAD in TCGA (Table 1), with 10 sDNBs identified by our method (**S8 Table**)  The genes of sDNB of every sample in stage IIIB for LUAD.(XLSX)  Click here for additional data file
Genes (10): ATP8B3, GPR85, TMEM82, PNN, FNDC3A, STEAP1, ALOXE3, GRTP1, TEX35, ITIH2

Column: pcbi.1005633.s010.xlsx-Table_S8-Unnamed_270
Caption: stage IIIB LUAD in TCGA (Table 1), with 10 sDNBs identified by our method (**S8 Table**)  The genes of sDNB of every sample in stage IIIB for LUAD.(XLSX)  Click here for additional data file
Genes (8): ZYG11A, SLC25A13, PRMT3, HMX2, GAPDH, FOXI3, BUB1B, CCT3

Column: pcbi.1005633.s010.xlsx-Table_S8-Unnamed_271
Caption: stage IIIB LUAD in TCGA (Table 1), with 10 sDNBs identified by our method (**S8 Table**)  The genes of sDNB of every sample in stage IIIB for LUAD.(XLSX)  Click here for additional data file
Genes (8): NFXL1, EDAR, SPRR1B, CD109, SLC6A15, RTCA, CLDN14, KRT34

Column: pcbi.1005633.s010.xlsx-Table_S8-Unnamed_272
Caption: stage IIIB LUAD in TCGA (Table 1), with 10 sDNBs identified by our method (**S8 Table**)  The genes of sDNB of every sample in stage IIIB for LUAD.(XLSX)  Click here for additional data file
Genes (8): MTNR1A, SLC2A1, SEC23IP, ZIC2, ADAM28, PITX2, FAM114A1, H1-6

Column: pcbi.1005633.s010.xlsx-Table_S8-Unnamed_273
Caption: stage IIIB LUAD in TCGA (Table 1), with 10 sDNBs identified by our method (**S8 Table**)  The genes of sDNB of every sample in stage IIIB for LUAD.(XLSX)  Click here for additional data file
Genes (9): ATP10B, CYP2E1, ELOVL4, UAP1, TMEM171, TEX11, ATG9B, H2AC15, PTCD1

Column: pcbi.1005633.s010.xlsx-Table_S8-Unnamed_274
Caption: stage IIIB LUAD in TCGA (Table 1), with 10 sDNBs identified by our method (**S8 Table**)  The genes of sDNB of every sample in stage IIIB for LUAD.(XLSX)  Click here for additional data file
Genes (9): QTRT2, MEX3A, GLCE, TOP1MT, ZYG11A, NAPEPLD, DENND1A, CDC25C, LAMC2

Column: pcbi.1005633.s010.xlsx-Table_S8-Unnamed_275
Caption: stage IIIB LUAD in TCGA (Table 1), with 10 sDNBs identified by our method (**S8 Table**)  The genes of sDNB of every sample in stage IIIB for LUAD.(XLSX)  Click here for additional data file
Genes (10): KNSTRN, IBSP, CDCA3, CDH15, KIF12, PLXNB3, GALE, NSMF, GLB1L3, SLC7A5

Column: pcbi.1005633.s010.xlsx-Table_S8-Unnamed_276
Caption: stage IIIB LUAD in TCGA (Table 1), with 10 sDNBs identified by our method (**S8 Table**)  The genes of sDNB of every sample in stage IIIB for LUAD.(XLSX)  Click here for additional data file
Genes (10): ARMC12, CENPL, PTHLH, POGK, CRB1, ARHGEF38, RANBP1, PFKP, CNKSR1, WDR62

Column: pcbi.1005633.s010.xlsx-Table_S8-Unnamed_277
Caption: stage IIIB LUAD in TCGA (Table 1), with 10 sDNBs identified by our method (**S8 Table**)  The genes of sDNB of every sample in stage IIIB for LUAD.(XLSX)  Click here for additional data file
Genes (10): CCT3, ELOA2, NAT16, MYL5, BHMT2, KRTAP5-1, GZF1, ZNF655, DRGX, DCBLD1

Column: pcbi.1005633.s010.xlsx-Table_S8-Unnamed_278
Caption: stage IIIB LUAD in TCGA (Table 1), with 10 sDNBs identified by our method (**S8 Table**)  The genes of sDNB of every sample in stage IIIB for LUAD.(XLSX)  Click here for additional data file
Genes (10): GPX5, NFYC, BCAN, CADM2, TENM1, CXXC4, KRT80, ZNF585A, NPM3, CSTF3

Column: pcbi.1005633.s010.xlsx-Table_S8-Unnamed_279
Caption: stage IIIB LUAD in TCGA (Table 1), with 10 sDNBs identified by our method (**S8 Table**)  The genes of sDNB of every sample in stage IIIB for LUAD.(XLSX)  Click here for additional data file
Genes (9): UNC5CL, TOP2A, CDCA3, NKX3-2, FLAD1, MAPK12, NSUN5, ZNF716, DONSON

Column: pcbi.1005633.s010.xlsx-Table_S8-Unnamed_280
Caption: stage IIIB LUAD in TCGA (Table 1), with 10 sDNBs identified by our method (**S8 Table**)  The genes of sDNB of every sample in stage IIIB for LUAD.(XLSX)  Click here for additional data file
Genes (10): ASCC1, B4GALT2, TRPM5, SCNN1A, POLR3G, RFT1, AUTS2, FAM199X, MAP2K6, CD46

Column: pcbi.1005633.s010.xlsx-Table_S8-Unnamed_281
Caption: stage IIIB LUAD in TCGA (Table 1), with 10 sDNBs identified by our method (**S8 Table**)  The genes of sDNB of every sample in stage IIIB for LUAD.(XLSX)  Click here for additional data file
Genes (8): FAM111B, LAMA1, CGB7, ORC6, TARBP1, ADGRB1, BAG2, VCX3A

Column: pcbi.1005633.s010.xlsx-Table_S8-Unnamed_282
Caption: stage IIIB LUAD in TCGA (Table 1), with 10 sDNBs identified by our method (**S8 Table**)  The genes of sDNB of every sample in stage IIIB for LUAD.(XLSX)  Click here for additional data file
Genes (9): MAGEA3, EPS8L3, YWHAZ, TRIP6, CCNE1, ATIC, MUC21, PHF10, RASL11A

Column: pcbi.1005633.s010.xlsx-Table_S8-Unnamed_283
Caption: stage IIIB LUAD in TCGA (Table 1), with 10 sDNBs identified by our method (**S8 Table**)  The genes of sDNB of every sample in stage IIIB for LUAD.(XLSX)  Click here for additional data file
Genes (9): HMMR, MPHOSPH10, C1QTNF6, ZNF529, RAC1, LDHA, NUDT3, GNPNAT1, PERM1

Column: pcbi.1005633.s010.xlsx-Table_S8-Unnamed_284
Caption: stage IIIB LUAD in TCGA (Table 1), with 10 sDNBs identified by our method (**S8 Table**)  The genes of sDNB of every sample in stage IIIB for LUAD.(XLSX)  Click here for additional data file
Genes (8): NTSR2, DTX3L, TPM4, BAIAP2L1, SP5, GRTP1, ASMT, NAA25

Column: pcbi.1005633.s010.xlsx-Table_S8-Unnamed_285
Caption: stage IIIB LUAD in TCGA (Table 1), with 10 sDNBs identified by our method (**S8 Table**)  The genes of sDNB of every sample in stage IIIB for LUAD.(XLSX)  Click here for additional data file
Genes (8): ABCA12, SPESP1, SMPDL3B, SLC35G1, GRTP1, PAX8, TMEM45B, JSRP1

Column: pcbi.1005633.s010.xlsx-Table_S8-Unnamed_286
Caption: stage IIIB LUAD in TCGA (Table 1), with 10 sDNBs identified by our method (**S8 Table**)  The genes of sDNB of every sample in stage IIIB for LUAD.(XLSX)  Click here for additional data file
Genes (9): SLC25A13, GRIK3, CD2AP, CCDC198, STMN1, AHSG, NDUFA10, MYCN, MUC21

Column: pcbi.1005633.s010.xlsx-Table_S8-Unnamed_287
Caption: stage IIIB LUAD in TCGA (Table 1), with 10 sDNBs identified by our method (**S8 Table**)  The genes of sDNB of every sample in stage IIIB for LUAD.(XLSX)  Click here for additional data file
Genes (9): GOLGA7B, DLX4, NUDCD3, NOB1, CHKA, BCKDK, POPDC3, PAK1, EIF2AK1

Column: pcbi.1005633.s010.xlsx-Table_S8-Unnamed_288
Caption: stage IIIB LUAD in TCGA (Table 1), with 10 sDNBs identified by our method (**S8 Table**)  The genes of sDNB of every sample in stage IIIB for LUAD.(XLSX)  Click here for additional data file
Genes (10): PRCC, TRIB3, HAS3, SIKE1, ERRFI1, HMGB3, GALNT2, GRSF1, KCNV1, DSG4
